Gene lists read by software from the paper's tables and supplementary files (Rummagene). Names were converted to human gene symbols, whatever the organism studied; row order is not kept.

Genes (199): MSRB1 MACROH2A1 PTGER2 ADGRE2 LILRB3 REEP4 GABARAP CTBP2 NAGA CCR1 FPR1 ERMAP IMPA2 SDCBP SLC27A3 EVI2A EXT1 HDAC4 RBM47 HCAR3 SCARB2 ALDH3B1 ACSL1 CD302 IL1RN SIRPA ALDH2 CSF1R CPQ C1orf54 CD163 IGFBP7 LMNA QPCT LILRA2 TALDO1 FLVCR2 PKM DAPK1 UPP1 EMILIN2 ZYX RAB32 FUT4 GNAQ S100A12 PHACTR2 OGFRL1 IRAK3 BHLHE40 PGD NFIL3 NACC2 FBXL5 FBN2 CTSD ATP6AP1 TBXAS1 RRAGD ICAM1 CLEC4A LIN7A PYGL SULT1A2 GNA15 NDFIP1 PID1 GABARAPL1 CPPED1 GASK1B IL17RA CEBPA SLC36A1 MCTP1 MGST2 WDFY3 TREM1 CD4 VPS37C SEMA4A MAPKAPK3 KLF10 STX11 HBEGF CREB5 NLRP3 SMARCD3 PSAP HEXB PLXND1 C5AR1 LRPAP1 BST1 SLCO3A1 MCL1 CREG1 KIAA0513 PILRA HSBP1 AP2S1 SULT1A1 DOCK5 ADAM9 RNF130 CPD ARRB1 LGALS2 SIGLEC9 VIM GNS TKT SORT1 DUSP6 TRIB1 CALML4 CEBPD GLA GAS7 RCOR1 GRN AOAH CAMKK2 LST1 TBC1D8 RTN1 ITM2B PCSK5 HMOX1 RGS10 GAA FZD1 CDC42EP3 TNFSF13 MAFB LAPTM4A NPL SLC31A2 SLC30A1 RAB20 MYO1F PSTPIP1 TNFRSF1B CD63 ARAP3 UBE2D1 CD58 EFHD2 PLAUR ARHGEF10L AMPD2 ENO1 FKBP1A ULK2 RGCC CSF2RA OTULINL CTNNA1 GPX1 HDGF CD68 ZNF467 LAMP2 CYFIP1 ID2 LEPROT ST3GAL6 ZDHHC7 APOBR CD14 CD86 RAB27A FCGRT TYROBP RXRA SERINC5 CDC42EP4 SGK1 CSF3R HPSE CST3 CRISPLD2 EIF4A1 MICAL2 ALDOA GSTP1 RNASE2 SIRPB1 AHNAK PXN TIAM1 TIMP2 ATF3 MID1IP1 FTL MPP1 ARHGEF40 NAMPT VEGFA TNFSF12
Column: elife-69577-supp1.xlsx-Sheet_2-Supplementary_File_1b_Number_of_enriched_genes_from_the_geneset_in_different_comparisons_from_multiple_studies
Caption: its presence or absence in a human vaccine trial that failed to show efficacy (**Supplementary file 1a**)  Additional tables supporting the findings in this study.(a) Number of enriched genes from the geneset in different comparisons from multiple studies. (b) Number of enriched genes from the geneset in different comparisons from multiple studies. (c) Relationship between genes associating with ADCP in this study and previously identified pathways. (d) Enriched ADCP genes that belong to the gene ontology phagocytosis pathway

Paper: PMC8514236
